Paper: PMC12126875
Gene lists read by software from the paper's tables and supplementary files (Rummagene). Names were converted to human gene symbols, whatever the organism studied; row order is not kept.

Column: 41065_2025_Article_457.nxml-Table_2-Gene; 41065_2025_457_MOESM1_ESM.xlsx-Table_S3-Unnamed_1
Genes (7): CD109, EPHB4, FSHB, RSPO3, SAA1, SAA2, SEZ6L2

Column: 41065_2025_457_MOESM1_ESM.xlsx-Table_S1-Unnamed_1
Genes (1002): A1BG, ACAN, ACE, ACP1, ACP5, ACP6, ACVRL1, ADAM23, ADAM9, ADAMTS13, ADAMTS5, ADAMTSL1, ADH1A, ADH1B, ADH1C, ADH4, ADH5, ADH6, ADH7, ADIPOQ, ADK, ADM2, AFM, AGER, AGRN, AGRP, AGT, AHSG, AKR1A1, AKR1B1, AKR1C3, ALB, ALCAM, ALDH1A1, ALDH2, ALDH3A1, ALDH3B1, ALDH6A1, ALOX15B, AMBP, AMY1A, AMY2A, AMY2B, ANG, ANGPT1, ANGPT2, ANGPTL1, ANGPTL3, ANGPTL4, ANTXR2, ANXA1, ANXA2, AOC1, AOC2, APCS, APOA1, APOA4, APOA5, APOB, APOBEC3G, APOC1, APOC2, APOC3, APOE, APOF, APOH, APOL1, APOM, APP, ARSA, ART4, ASGR1, ASIP, ASPN, ATP1B2, ATRN, AZGP1, B4GALT1, BCAM, BCAN, BCHE, BDNF, BMP1, BMP7, BMPER, BOC, BOLA1, BOLA3, BPHL, BPI, BPIFA2, BPIFB1, BPNT1, BRD2, BRSK2, BST1, BTC, BTD, BTN3A1, BTN3A3, BTNL8, C1QC, C1QL1, C1QTNF5, C1QTNF9, C1R, C1RL, C1S, C2, C3, C4BPA, C5, C6, C7, C8G, C9, CA1, CA10, CA11, CA12, CA13, CA3, CA6, CA8, CACNA2D3, CALCB, CAMK2D, CAMP, CAPN2, CASP3, CAT, CBLN1, CBLN4, CBR1, CBR3, CCDC80, CCL11, CCL14, CCL16, CCL17, CCL18, CCL19, CCL21, CCL22, CCL23, CCL25, CCL27, CCL28, CCL3, CCL3L1, CCL5, CCL7, CCL8, CCNH, CD109, CD14, CD160, CD177, CD200, CD200R1, CD209, CD244, CD248, CD274, CD300A, CD300C, CD33, CD36, CD4, CD46, CD48, CD55, CD58, CD59, CD5L, CD68, CD7, CD72, CD86, CD8A, CDCP1, CDH5, CDNF, CEACAM8, CEL, CELA2A, CES1, CFB, CFD, CFH, CFHR1, CFHR2, CFHR3, CFHR4, CFHR5, CFI, CHAD, CHGA, CHGB, CHI3L1, CHI3L2, CHIT1, CHL1, CHRD, CHRDL2, CHST11, CHST12, CHST4, CHST9, CILP2, CLEC11A, CLEC3B, CLEC4C, CLPS, CLSTN1, CNDP1, CNP, CNTFR, CNTN1, CNTN2, CNTN4, COCH, COL10A1, COL11A2, COL15A1, COL18A1, COL1A1, COL28A1, COL2A1, COL3A1, COL6A1, COL6A2, COL6A3, COL9A1, COLEC10, COMP, COMT, CP, CPA4, CPB1, CPB2, CPM, CPN2, CPQ, CPXM1, CPZ, CR1, CR2, CREG1, CRH, CRHBP, CRIPTO, CRISP2, CRISPLD2, CRLF1, CRP, CRTAC1, CRTAM, CSF1R, CSF2RB, CSK, CST1, CST2, CST3, CST4, CST5, CST6, CST7, CTRB1, CTRB2, CTSB, CTSD, CTSE, CTSF, CTSH, CTSS, CTSV, CTSZ, CX3CL1, CXCL1, CXCL10, CXCL11, CXCL12, CXCL16, CXCL5, CXCL6, CXCL9, CYB5D2, CYTL1, DAPK2, DCLK1, DDOST, DEFA5, DEFB1, DEFB104A, DEFB4A, DKK1, DKK3, DKKL1, DLK1, DLL4, DMKN, DNAJB11, DPEP1, DPEP2, DPP7, DPT, DSCAM, DUT, EBI3, ECM1, EDAR, EDIL3, EFEMP1, EFNA5, EGF, EGFLAM, EGFR, EGLN1, ELANE, EMILIN3, ENDOU, ENG, ENGASE, ENPEP, ENPP2, ENPP5, ENPP6, ENPP7, ENTPD1, ENTPD6, EPHA1, EPHA10, EPHA2, EPHA4, EPHA5, EPHB1, EPHB2, EPHB4, EPHB6, EPO, ERAP1, ERBB3, ESAM, ESM1, F10, F11, F13B, F2, F5, F7, FABP1, FABP2, FABP4, FAM20A, FAM3B, FAP, FAS, FASN, FBLN1, FBLN5, FBP1, FCER2, FCGR2A, FCGR2B, FCGR3A, FCGR3B, FCN1, FCN2, FCN3, FCRL1, FCRL3, FCRL4, FCRL6, FER, FGF2, FGF23, FGFBP1, FGFBP3, FGFR1, FGFR3, FGG, FGL1, FGL2, FGR, FJX1, FKBP1B, FKBP2, FKBP4, FKBP7, FLRT2, FLT1, FLT4, FMOD, FN1, FOLH1, FOLR2, FOLR3, FRZB, FSTL1, FSTL3, FSTL4, FSTL5, GAA, GALP, GAPDH, GAS6, GC, GDF15, GFER, GGH, GGPS1, GHR, GIP, GKN2, GLB1, GLO1, GLUL, GNLY, GNPTG, GNRH2, GNS, GP1BA, GP5, GPC1, GPC5, GPC6, GPNMB, GPX7, GREM1, GREM2, GRN, GSN, GSR, GSS, GSTA1, GSTM1, GSTM3, GSTM4, GSTO1, GSTP1, GSTT2B, GSTZ1, GUCA2B, GUSB, GZMA, GZMB, GZMK, GZMM, H6PD, HABP4, HAGH, HAPLN1, HAPLN4, HBEGF, HDGF, HEBP1, HGF, HGFAC, HHIP, HLA-DQA2, HLA-G, HMOX1, HP, HPGDS, HPSE, HRG, HSD17B14, HSP90B1, HSPA1A, HSPA1B, HSPB1, HSPG2, HTN3, HTRA1, HYAL1, IBSP, ICAM1, ICAM4, ICOSLG, IDO1, IFNAR1, IFNGR1, IFNL3, IGF1R, IGF2R, IGFALS, IGFBP1, IGFBP2, IGFBP3, IGFBP4, IGFBP5, IGFBP6, IGFBP7, IGLL1, IGSF8, IHH, IL10RB, IL11RA, IL12B, IL12RB1, IL15RA, IL16, IL17B, IL17RA, IL18R1, IL18RAP, IL1R1, IL1R2, IL1RAP, IL1RN, IL20RA, IL22, IL22RA2, IL2RA, IL2RB, IL33R, IL36R, IL5RA, IL6R, IL6ST, IL7R, IL9, INHBA, INHBB, INHBC, INSL5, INSR, IRAK4, ISG15, ISLR2, ITGA2, ITIH1, ITIH2, ITIH3, ITIH4, ITIH5, ITLN1, JAG1, KDR, KIR2DL3, KIR2DL4, KIRREL2, KIT, KL, KLK10, KLK11, KLK12, KLK13, KLK14, KLK3, KLK7, KLK8, KLKB1, KLRB1, KNG1, KYNU, LACRT, LAG3, LAMC2, LAP3, LBP, LCN1, LCN2, LCT, LDHA, LDHB, LEAP2, LECT2, LEFTY2, LEPR, LGALS3, LGALS3BP, LGALS9, LGMN, LGR4, LGR5, LHB, LIFR, LILRA2, LILRA4, LILRA5, LILRA6, LILRB1, LILRB2, LILRB5, LINGO1, LIPN, LOXL3, LPO, LRIG3, LRP8, LRPAP1, LRRC4B, LRRC4C, LTA, LTBP4, LTF, LUM, LY75, LY9, LYZ, MANBA, MANF, MAP2K1, MAP2K3, MAP3K3, MAPK12, MAPK13, MAPK3, MAPK8, MAPK9, MAPKAPK2, MARK3, MASP1, MATN2, MATN3, MATN4, MBL2, MCL1, MDK, MET, METAP1, MFAP2, MFAP4, MFGE8, MFNG, MGP, MIA, MIF, MINPP1, MLN, MMP1, MMP10, MMP13, MMP16, MMP19, MMP2, MMP7, MMP8, MMP9, MPO, MRC1, MRC2, MSMB, MSMP, MSR1, MST1, MUC16, MUSK, MVD, MYOC, NAAA, NAGLU, NBL1, NCAM1, NCAN, NCR1, NCR3, NEGR1, NEK7, NELL1, NEU1, NFKB1, NID1, NID2, NLGN1, NLGN2, NMB, NMT1, NNMT, NOG, NOTCH1, NOTCH3, NOTUM, NPNT, NPPA, NPPB, NPTX2, NPW, NQO1, NQO2, NRBP1, NRP1, NRXN3, NT5E, NTF3, NTM, NTN1, NTN4, NTNG1, NTRK2, NTRK3, NUCB1, OBP2B, OGN, OLFM2, OLFML3, OLR1, OMD, OMG, OPCML, OXT, P4HB, PAK4, PAM, PARP1, PATE4, PCOLCE, PCOLCE2, PCSK1, PCSK2, PCSK7, PCSK9, PCYOX1, PDCD1LG2, PDE4A, PDE5A, PDGFA, PDGFD, PDGFRA, PDGFRB, PDGFRL, PDK1, PENK, PF4, PF4V1, PGD, PGLYRP1, PGLYRP2, PGLYRP3, PI3, PIGR, PIK3CG, PIP, PKLR, PKM, PLA2G12B, PLA2G2A, PLA2G7, PLA2R1, PLAT, PLAU, PLAUR, PLCG2, PLEK, PLG, PLTP, PLXNC1, PMEL, PNLIP, PNLIPRP1, PNLIPRP2, PNP, POGLUT1, POMC, POR, POSTN, PPIC, PPID, PPIE, PPIH, PPIL1, PPT1, PRCP, PREP, PRKCA, PRKCB, PRKCSH, PROC, PROK2, PROS1, PRSS1, PRSS22, PRSS27, PRSS3, PRSS8, PRTN3, PSAP, PSMB1, PSMB4, PSMB9, PTGDS, PTGFRN, PTHLH, PTK7, PTN, PTPN7, PTPRJ, PTPRS, PXDN, PYGL, PYY, PZP, QDPR, QPCT, QSOX2, RBP4, RECQL, REG1A, REG1B, REG3A, REG3G, REG4, RELT, REN, RET, RETN, RIPK2, RNASE1, RNASE2, RNASE3, RNASE4, RNASE6, RNASET2, RNPEP, ROR1, ROR2, RPN1, RPS6KA1, RRM1, RRM2B, RSPO1, RSPO3, RSPO4, RTN4R, S100A12, S100A7, S100A9, SAA1, SAA2, SAA4, SCG3, SCGB3A1, SCGN, SCT, SCUBE1, SCUBE3, SDF2, SECTM1, SELE, SELL, SELP, SELPLG, SEMA3C, SEMA3E, SEMA3G, SEMA4D, SEMA6B, SEMA7A, SERPINA1, SERPINA10, SERPINA11, SERPINA12, SERPINA3, SERPINA4, SERPINA5, SERPINA9, SERPINB1, SERPINB13, SERPINB4, SERPINB5, SERPINB8, SERPINC1, SERPIND1, SERPINE1, SERPINE2, SERPINF1, SERPINF2, SERPING1, SERPINI2, SFRP1, SFRP4, SFTA2, SFTPB, SFTPD, SGK3, SHBG, SHH, SIAE, SIGLEC1, SIGLEC12, SIGLEC5, SIGLEC6, SIGLEC7, SIGLEC9, SIRPA, SIRPB1, SIRPG, SLAMF6, SLAMF7, SLIT2, SLPI, SMOC1, SMOC2, SMPD1, SMPDL3A, SNAP29, SNCA, SOD3, SORD, SPARC, SPARCL1, SPHK1, SPINK1, SPINK2, SPINK4, SPINK5, SPINK6, SPINT1, SPINT2, SPINT3, SPOCK2, SPOCK3, SPON2, SPP1, SRGN, SST, ST3GAL1, STAT3, STAT6, STC1, SULT1A3, SULT2A1, SYK, TAC1, TAPBPL, TCN1, TCN2, TEC, TEK, TF, TFF1, TFF2, TFF3, TFPI, TFPI2, TFRC, TG, TGFBI, TGFBR3, TGM2, TGM3, THBS1, THBS2, THBS3, THBS4, THSD1, TIE1, TIMP2, TIMP3, TIMP4, TINAGL1, TLL1, TLR1, TLR2, TLR3, TNC, TNF, TNFAIP6, TNFRSF11B, TNFRSF17, TNFRSF19, TNFRSF1A, TNFRSF1B, TNFRSF21, TNFSF12, TNFSF13B, TNFSF14, TNFSF15, TNFSF8, TNR, TNXB, TPP1, TPSAB1, TREM1, TRIO, TSG101, TTL, TWSG1, TXNDC12, TYRO3, UBE2N, UCMA, UGT1A1, UGT1A6, ULK3, UPP1, VASN, VEGFA, VEGFC, VIM, VIT, VWA1, VWA2, VWC2, VWF, WFDC2, WFIKKN1, WFIKKN2, WIF1, XCL2

Column: 41065_2025_457_MOESM1_ESM.xlsx-Table_S2-Unnamed_1
Genes (1145): A1BG, ABL1, ACAN, ACE, ACHE, ACP1, ACP5, ACP6, ACRBP, ACVRL1, ADA, ADAM12, ADAM23, ADAM8, ADAM9, ADAMTS1, ADAMTS13, ADAMTS15, ADAMTS16, ADAMTS4, ADAMTS8, ADAMTSL4, ADH1B, ADH4, ADIPOQ, ADM, AFM, AFP, AGER, AGR2, AGRN, AGRP, AGT, AHCY, AHSG, AKR1B1, AKT3, ALCAM, ALDH1A1, ALDH3A1, ALDH5A1, ALPP, AMBN, AMBP, AMPD3, AMY1A, AMY1B, AMY1C, AMY2A, AMY2B, ANG, ANGPT1, ANGPT2, ANGPTL1, ANGPTL2, ANGPTL3, ANGPTL4, ANGPTL7, ANPEP, ANXA2, AOC1, AOC3, APCS, APEX1, APOA1, APOA2, APOA4, APOC1, APOD, APOE, APOF, APOH, APOL1, APOM, APP, AREG, ARSA, ASGR1, ASPN, ATRAID, ATRN, AXL, AZU1, B4GALT1, BAMBI, BCAM, BCAN, BCAT1, BCHE, BCL2, BCR, BDNF, BGLAP, BMP10, BMP6, BMPER, BOC, BOLA1, BPIFA2, BPIFB1, BPIFB2, BRSK2, BSG, BST1, BST2, BTC, BTD, BTN1A1, BTN3A2, C1QA, C1QL2, C1QTNF5, C1QTNF6, C1QTNF9, C1R, C1RL, C1S, C2, C3, C4BPB, C5, C7, C8B, C9, CA1, CA11, CA12, CA13, CA14, CA2, CA3, CA4, CA5A, CA6, CA9, CACNB3, CALCA, CALCB, CAMKK1, CASP1, CASP3, CASP7, CASP8, CASP9, CAT, CBLN4, CCDC80, CCL11, CCL13, CCL14, CCL16, CCL17, CCL18, CCL19, CCL2, CCL20, CCL21, CCL22, CCL23, CCL24, CCL25, CCL26, CCL27, CCL28, CCL3, CCL4, CCL5, CCL7, CCL8, CD101, CD109, CD14, CD160, CD164, CD164L2, CD177, CD1C, CD200, CD200R1, CD207, CD209, CD22, CD226, CD244, CD248, CD27, CD274, CD276, CD28, CD300A, CD300C, CD300E, CD300LF, CD300LG, CD302, CD33, CD34, CD36, CD38, CD4, CD40, CD46, CD48, CD5, CD55, CD58, CD59, CD5L, CD6, CD63, CD7, CD70, CD72, CD74, CD79B, CD80, CD83, CD84, CD86, CD8A, CDA, CDCP1, CDH1, CDH2, CDH3, CDH5, CDKN1A, CDNF, CEACAM1, CEACAM16, CEACAM5, CEACAM6, CEACAM8, CELA2A, CELSR2, CES1, CES2, CES3, CFB, CFD, CFH, CFHR2, CFHR4, CFHR5, CFI, CGA, CGB5, CGB8, CGREF1, CHAD, CHGA, CHGB, CHI3L1, CHIT1, CHL1, CHRDL2, CILP, CIT, CLEC10A, CLEC11A, CLEC14A, CLEC3B, CLEC4M, CLPS, CLU, CLUL1, CNDP1, CNP, CNTN1, CNTN2, CNTN4, COCH, COL15A1, COL18A1, COL1A1, COL24A1, COL28A1, COL2A1, COL3A1, COL4A1, COL5A1, COL6A3, COL9A1, COMP, COMT, CPA1, CPA2, CPA4, CPB1, CPB2, CPE, CPM, CPQ, CPXM1, CPXM2, CR1, CR2, CREG1, CRELD2, CRH, CRHBP, CRIM1, CRIPTO, CRISP2, CRISP3, CRTAC1, CRTAM, CSF1, CSF1R, CSF2, CSF2RB, CSF3, CSF3R, CSPG4, CST1, CST3, CST5, CST6, CST7, CTBS, CTF1, CTHRC1, CTRB1, CTRC, CTRL, CTSB, CTSC, CTSD, CTSE, CTSF, CTSH, CTSL, CTSS, CTSV, CTSZ, CX3CL1, CXADR, CXCL1, CXCL10, CXCL11, CXCL12, CXCL13, CXCL14, CXCL16, CXCL17, CXCL5, CXCL6, CXCL9, CYTL1, DAG1, DAPK2, DBH, DCN, DDC, DDR1, DEFA1, DEFA1B, DEFB104A, DEFB104B, DEFB4A, DGCR6, DHRS4L2, DKK1, DKK3, DKK4, DKKL1, DLK1, DMP1, DNPEP, DPEP1, DPEP2, DPP10, DPP4, DPP6, DPP7, DPT, DRAXIN, DSCAM, EBI3, ECE1, ECM1, EDAR, EDIL3, EDN1, EFEMP1, EFNA1, EFNA4, EGF, EGFL7, EGFLAM, EGFR, EGLN1, EIF2AK2, EIF2AK3, ELN, ENDOU, ENG, ENPEP, ENPP2, ENPP5, ENPP6, ENPP7, ENTPD6, EPGN, EPHA1, EPHA2, EPHA4, EPHB4, EPHB6, EPHX2, EPO, ERBB2, ERBB3, ERBB4, EREG, ERN1, ERP44, ESAM, ESM1, F10, F11, F11R, F12, F13B, F2, F2R, F3, F7, FABP1, FABP2, FABP4, FAM20A, FAM3B, FAM3C, FAP, FAS, FASLG, FBLN2, FBN2, FBP1, FCAMR, FCAR, FCER1A, FCER2, FCGR2A, FCGR2B, FCGR3B, FCN1, FCN2, FCRL1, FCRL2, FCRL3, FCRL5, FCRL6, FES, FGA, FGF2, FGF21, FGF23, FGF5, FGFBP1, FGFBP2, FGFBP3, FGFR2, FGFR4, FGL1, FGR, FKBP1B, FKBP4, FKBP5, FKBP7, FLRT2, FLT3, FLT3LG, FLT4, FN1, FNTA, FOLH1, FOLR1, FOLR2, FOLR3, FRZB, FSHB, FST, FSTL1, FSTL3, FUCA1, FURIN, GAL, GALNT2, GART, GAS6, GC, GDF15, GDNF, GFER, GFRA3, GGH, GGT1, GGT5, GHR, GHRL, GIP, GLB1, GLO1, GNAS, GNLY, GP1BA, GP1BB, GP2, GP5, GPA33, GPC1, GPC5, GPHA2, GPIHBP1, GPNMB, GPR37, GRIK2, GRK5, GRN, GRP, GSN, GSR, GSTA1, GSTA3, GSTM4, GSTP1, GSTT2B, GUCA2A, GUSB, GZMA, GZMB, GZMH, HAGH, HBEGF, HDGF, HEBP1, HGF, HGFAC, HLA-A, HLA-DRA, HMOX1, HNMT, HPGDS, HPSE, HRC, HRG, HSD17B14, HSPA1A, HSPB1, HSPG2, HYAL1, HYOU1, ICAM1, ICAM2, ICAM3, ICAM4, ICOSLG, IDO1, IFI30, IFNAR1, IFNG, IFNGR1, IFNGR2, IFNL1, IGF1R, IGF2R, IGFBP1, IGFBP2, IGFBP3, IGFBP4, IGFBP6, IGFBP7, IGFBPL1, IGSF8, IL10, IL10RA, IL10RB, IL12B, IL12RB1, IL15RA, IL16, IL17C, IL17D, IL17F, IL17RA, IL17RB, IL18, IL18BP, IL18R1, IL19, IL1R1, IL1R2, IL1RAP, IL1RN, IL20RB, IL22, IL27, IL2RA, IL31RA, IL32, IL33R, IL34, IL36G, IL36R, IL4R, IL5RA, IL6R, IL6ST, IL7, IL7R, IMPA1, INHBB, INHBC, INSL4, INSL5, INSR, IRAK4, ISLR2, ITGA11, ITGA2, ITGA5, ITGA6, ITGAL, ITGAM, ITGAV, ITGB2, ITGB5, ITGB6, ITGB7, ITIH1, ITIH3, ITIH4, ITIH5, ITPR1, JAM2, JAM3, KAZALD1, KDR, KEL, KHK, KIR2DL3, KIR2DS4, KIR3DL1, KIR3DL2, KIRREL2, KIT, KITLG, KLK1, KLK10, KLK11, KLK12, KLK13, KLK14, KLK15, KLK3, KLK4, KLK6, KLK7, KLK8, KLKB1, KLRB1, KLRD1, KLRK1, KRT18, KRT19, KYNU, LACRT, LAG3, LAIR1, LAIR2, LAMA4, LAMB1, LAMP1, LAMP3, LAP3, LATS1, LBP, LCAT, LCN2, LDLR, LECT2, LEFTY2, LEPR, LGALS1, LGALS3, LGALS3BP, LGALS7, LGALS7B, LGALS8, LGALS9, LGMN, LHB, LIF, LIFR, LILRA2, LILRA3, LILRA5, LILRA6, LILRB1, LILRB2, LILRB4, LILRB5, LIPF, LPA, LPL, LPO, LRG1, LRIG3, LRPAP1, LRRN1, LTA, LTA4H, LTB, LTBP2, LTBP3, LTBR, LY6D, LY75, LY9, LY96, LYZL2, MAMDC2, MANF, MAP2K1, MAP4K5, MAPK13, MAPK9, MAPKAPK2, MASP1, MATN2, MATN3, MBL2, MCAM, MDK, MEP1A, MEP1B, MEPE, MERTK, MET, MFAP4, MFGE8, MGLL, MGMT, MIA, MIF, MINK1, MLN, MME, MMP1, MMP10, MMP13, MMP3, MMP7, MMP8, MMP9, MPI, MPO, MRC1, MSLN, MSMB, MSR1, MST1, MSTN, MUC13, MUC16, MUC2, MYOC, NAAA, NAGA, NAMPT, NBL1, NCAM1, NCAN, NCR1, NELL1, NELL2, NFKB1, NID1, NID2, NOS1, NOS2, NOS3, NOTCH1, NOTCH2, NOTCH3, NPPB, NPPC, NPTX2, NPY, NRP1, NRTN, NT5E, NTF3, NTRK2, NTRK3, NUCB2, NXPH3, OBP2B, OCLN, ODAM, OGN, OLFM4, OLR1, OMD, OMG, OPTC, ORM1, OSM, OSTN, OTOA, OXT, P4HB, PAEP, PAM, PAMR1, PAPPA, PARP1, PCOLCE, PCSK7, PCSK9, PDCD1, PDCD1LG2, PDE5A, PDGFA, PDGFC, PDGFRA, PDGFRB, PDIA3, PDZD2, PENK, PEPD, PF4, PGA4, PGD, PGF, PGLYRP1, PGLYRP2, PGLYRP4, PI16, PI3, PIGR, PIK3IP1, PKD2, PKLR, PKN3, PLA2G10, PLA2G15, PLA2G1B, PLA2G2A, PLA2G4A, PLA2G7, PLAT, PLAU, PLAUR, PLG, PLTP, PNLIPRP1, PNLIPRP2, POMC, PON1, PON2, PON3, POSTN, PPBP, PPIE, PPME1, PRAP1, PRCP, PRELP, PRG2, PRKAB1, PRKD2, PRKG1, PROC, PROCR, PROK1, PROS1, PRR4, PRRT3, PRSS22, PRSS27, PRSS53, PRSS8, PRTN3, PSAP, PSCA, PSG1, PTGDS, PTH1R, PTK7, PTN, PTPRB, PTPRC, PTPRF, PTPRS, PTPRZ1, PTX3, PVR, PXDNL, PYY, PZP, QDPR, QPCT, QSOX1, REG1A, REG1B, REG3A, REG3G, REG4, RELT, REN, RET, RETN, RLN2, RNASE1, RNASE10, RNASE3, RNASE4, RNASE6, RNASET2, ROR1, RRM2, RRM2B, RSPO1, RSPO3, RTN4R, S100A12, S100A13, SAA4, SBSN, SCG2, SCG3, SCGB1A1, SCGB3A1, SCGB3A2, SCGN, SCP2, SCPEP1, SCRG1, SCT, SDC1, SDC4, SELE, SELL, SELP, SELPLG, SEMA3F, SEMA4D, SEMA7A, SERPINA1, SERPINA11, SERPINA12, SERPINA3, SERPINA4, SERPINA5, SERPINA6, SERPINA9, SERPINB1, SERPINB5, SERPINB6, SERPINB8, SERPINB9, SERPINC1, SERPIND1, SERPINE1, SERPINE2, SERPINF1, SERPINF2, SERPING1, SERPINI1, SERPINI2, SEZ6L2, SFRP1, SFRP4, SFTPA1, SFTPA2, SFTPD, SGSH, SHBG, SHH, SIAE, SIGLEC1, SIGLEC10, SIGLEC5, SIGLEC6, SIGLEC7, SIGLEC8, SIGLEC9, SIRPA, SIRPB1, SIRT2, SLAMF1, SLAMF6, SLAMF7, SLAMF8, SLC16A1, SLC27A4, SLC39A5, SLC4A1, SLIT2, SLURP1, SMAD3, SMOC1, SMOC2, SMPD1, SMPDL3A, SNAP25, SNAP29, SNCA, SOD1, SOD2, SOD3, SORD, SOST, SPARC, SPARCL1, SPINK1, SPINK2, SPINK4, SPINK5, SPINK6, SPINT1, SPINT2, SPINT3, SPOCK1, SPON2, SPP1, SRPK2, ST3GAL1, ST6GAL1, STC1, STK4, SULT1A1, SULT2A1, SUMF1, SV2A, TCN1, TCN2, TDP1, TEK, TEX101, TF, TFF1, TFF2, TFF3, TFPI, TFPI2, TFRC, TG, TGFA, TGFB1, TGFB2, TGFBI, TGFBR1, TGFBR2, TGFBR3, TGM2, THBD, THBS2, THBS4, THPO, THSD1, THY1, TIE1, TIMP2, TIMP3, TIMP4, TINAGL1, TK1, TLR1, TLR3, TLR4, TMEM25, TMPRSS11D, TNC, TNF, TNFAIP2, TNFRSF10A, TNFRSF10B, TNFRSF10C, TNFRSF11A, TNFRSF11B, TNFRSF12A, TNFRSF13B, TNFRSF13C, TNFRSF14, TNFRSF17, TNFRSF19, TNFRSF1A, TNFRSF1B, TNFRSF21, TNFRSF4, TNFRSF6B, TNFRSF8, TNFRSF9, TNFSF10, TNFSF11, TNFSF12, TNFSF13, TNFSF13B, TNFSF14, TNFSF8, TNN, TNR, TNXB, TOP2B, TP53, TPMT, TPP1, TPSAB1, TPSD1, TTR, TXN, TXNRD1, TYMP, TYRO3, TYRP1, ULBP2, UMOD, VAMP8, VASH1, VASN, VCAM1, VCAN, VEGFA, VEGFB, VEGFC, VGF, VIT, VMO1, VSIG2, VSTM1, VWA1, VWC2, VWF, WFDC2, WFIKKN1, WFIKKN2, WIF1, WNT9A, XCL1, YES1, ZP3
